Gene lists read by software from the paper's tables and supplementary files (Rummagene). Names were converted to human gene symbols, whatever the organism studied; row order is not kept.

Genes (11): CDKAL1, CDKN2B, HHEX, HNF1B, IDE, IGF2BP2, KCNJ11, PPARG, SLC30A8, TCF7L2, WFS1
Column: v1.xml-Table_2-Gene

Paper: PMC10328108
